Paper: PMC8008949
Source: Rummagene, which extracts columns of genes from supplementary tables. Genes are given as human symbols even where the study used another organism, and not in the table's order.

Column: LSA-2020-00810_Table_S6.docx-0-gene_symbol
Genes (15): CCL2, CCL3, CCL4, CD69, CLEC4E, CSF3, CXCL10, DGCR8, HPRT1, IFIT2, IL6, ISG15, MMP9, RIGI, TNF

Column: LSA-2020-00810_Table_S4.xlsx-Tabelle1-Unnamed_2
Genes (6): DHX58, IFIH1, RIGI, STING1, TCF4, ZBP1
